Paper: PMC11267946
Source: Rummagene, which extracts columns of genes from supplementary tables. Genes are given as human symbols even where the study used another organism, and not in the table's order.

Column: 12864_2024_Article_10634.nxml-Table_1-Gene
Genes (6): MITF TRPM1 PAX3 KIT ADAMTS20 EDN3

Column: 12864_2024_10634_MOESM1_ESM.xlsx-Table_S3-Table_S3_The_interactions_scores_of_candidate_genes
Genes (10): EDNRB PAX3 EDN3 MITF SOX10 LEF1 KITLG ADAMTS20 SNAI2 KIT

Column: 12864_2024_10634_MOESM1_ESM.xlsx-Table_S3-Unnamed_1
Genes (7): MITF SNAI2 EDNRB KITLG PAX3 TWIST2 SOX10

Column: 12864_2024_10634_MOESM1_ESM.xlsx-Table_S4-Table_S4_Number_of_mutation_effects_by_type_in_candidate_genes
Genes (11): TWIST2 KITLG EDN3 EDNRB SNAI2 LEF1 ADAMTS20 KIT TRPM1 PAX3 SOX10
